Paper: PMC11036639
Gene lists read by software from the paper's tables and supplementary files (Rummagene). Names were converted to human gene symbols, whatever the organism studied; row order is not kept.

Column: 11658_2024_Article_572.nxml-Table_1-Protein_name
Genes (10): AMBRA1, FKBP8, BNIP3, MCL1, SPATA33, FUNDC1, NME4, BCL2L13, PHB2, ATAD3B
